Paper: PMC10867585
Source: Rummagene, which extracts columns of genes from supplementary tables. Genes are given as human symbols even where the study used another organism, and not in the table's order.

Column: mmc1.docx-1-Gene
Genes (36): ATF4, ATF6, DDIT3, DIO1, DIO2, DIO3, EIF2AK3, ERN1, GPX1, GPX2, GPX3, GPX4, HSPA5, MSRB1, RPS6KB1, SELENOF, SELENOH, SELENOI, SELENOK, SELENOM, SELENON, SELENOO, SELENOP, SELENOS, SELENOT, SELENOW, SEPHS2, TXNRD1, TXNRD2, TXNRD3, UBA2, UBA3, UBE2A, UBE2B, UBE3A, XBP1

Column: mmc1.docx-2-Antibody
Genes (10): CLPX, GAPDH, GPX1, GPX4, HSPA1A, HSPA5, HSPD1, RPS6KB1, SELENOS, XBP1
